Paper: PMC6255903 (part 1 of 2)
Source: Rummagene, which extracts columns of genes from supplementary tables. Genes are given as human symbols even where the study used another organism, and not in the table's order.

Column: 41598_2018_35587_MOESM12_ESM.xlsx-Sheet1-Unnamed_10
Caption: impairment, ear morphology and ear protrusion53 in LMRs from all time points (Supplementary Table **S11**)  Supplementary Table S11
Genes (19): ACVR1B AIG1 ANKRD30BL CAPG CDK6 GCC2 GGCX LIMS1 LRBA MAT2A PPP1R11 RANBP2 RETSAT RNF39 SLCO3A1 TCF7L1 TGOLN2 USP39 VAMP5

Column: 41598_2018_35587_MOESM7_ESM.xlsx-DevTrans_TF-TG-Table_S6_DMR_TF_motifs_and_interacting_genes
Caption: in silico regulatory networks and investigate any associated biological processes (Fig. 3c–e; Supplementary Tables **S6**)  Supplementary Table S6
Genes (43): ATF2 ATF7 CDX2 CEBPB EHF ELF5 ELK1 ERG ETS1 ETV1 FLI1 FOXA1 FOXA2 FOXH1 FOXP1 GABPA GATA4 HOXB4 HOXC9 IRF2 JUN MAFA MAFK MEF2C MYB MYBL1 MYBL2 NF1 PRDM14 PTF1A REPIN1 SIX1 SOX2 SOX3 SOX4 SOX6 STAT3 STAT4 TBX20 TCF4 TEAD4 TF TFCP2L1

Column: 41598_2018_35587_MOESM7_ESM.xlsx-DevTrans_TF-TG-Unnamed_1
Caption: in silico regulatory networks and investigate any associated biological processes (Fig. 3c–e; Supplementary Tables **S6**)  Supplementary Table S6
Genes (37): ABCA6 ABCG4 ANLN ATP5MG BIRC5 CADM4 CCHCR1 CDC7 CDKN3 CDT1 CERCAM CHPF ENPP3 FECH IL17D ITGA2 KCNC3 KRT19 LDLR LHFPL6 NBL1 NFKBIL1 NLRX1 NUMBL NUP107 NVL OTX1 PCGF6 PPIC PTN RAB4A RNF112 SLC7A2 SNRPA TBC1D31 TCOF1 TK1

Column: 41598_2018_35587_MOESM7_ESM.xlsx-MatTrans_TG-TF-TF
Caption: in silico regulatory networks and investigate any associated biological processes (Fig. 3c–e; Supplementary Tables **S6**)  Supplementary Table S6
Genes (83): ARNT ATF1 ATF2 ATF3 ATF4 ATF7 ATOH1 BACH2 BATF CEBPA CEBPB DDIT3 EBF1 ELK1 ELK4 EP300 EPAS1 ERG ETV1 FLI1 FOSL1 FOSL2 FOXA1 FOXA2 FOXH1 FOXP1 GABPA GATA1 GATA2 GATA3 GATA4 HIF1A HNF1A HOXA9 HOXC9 IRF2 IRF4 ISL1 JUN JUND LHX2 LHX3 MAFA MAFF MAFK MEF2A MEF2C MYBL2 MYF5 MYOD1 MYOG NANOG NEUROD1 NF1 NKX6-1 ONECUT1 PDX1 PHOX2A PTF1A RELA REPIN1 RORC SIX1 SMAD4 SOX10 SOX2 SOX3 SOX4 SOX6 SPDEF SPI1 STAT1 STAT3 STAT4 STAT6 TBX20 TCF12 TCF3 TCF4 TCF7L2 THRA USF2 ZFX

Column: 41598_2018_35587_MOESM7_ESM.xlsx-MatTrans_TG-TF-Target_Gene
Caption: in silico regulatory networks and investigate any associated biological processes (Fig. 3c–e; Supplementary Tables **S6**)  Supplementary Table S6
Genes (1252): A4GALT ABCG1 ABCG4 ABCG5 ABCG8 ABHD6 ABLIM1 ABTB2 ACADL ACAP2 ACE ACER2 ACSBG1 ACSL6 ACSM5 ACSS3 ACVR1 ADAM23 ADAMTS9 ADAT3 ADCK5 ADCY1 ADCY2 ADCY5 ADGRB1 ADGRB2 ADGRG5 ADGRL1 ADIPOR2 ADPGK ADRB2 AFAP1L2 AGAP1 AGPAT1 AK5 AKAP1 AKAP12 ALDH1A1 ALDH1B1 ALDH3B1 ALDH5A1 ALDH7A1 ALPK2 ALPL ALS2CL AMOTL2 AMPD3 ANKRD44 ANKRD53 ANKS1B ANKS4B ANO6 ANXA4 ANXA9 AOC2 APBA1 APCDD1 APOA2 APOD APOF APPL2 AQP3 ARFGAP3 ARHGAP25 ARHGAP28 ARHGAP31 ARHGAP42 ARHGEF37 ARID2 ARL3 ARL4C ARL5A ARNT2 ARPP21 ARSI ASAH2 ASCL1 ASNS ASPN ASS1 ATOH8 ATP13A2 ATP2A1 ATP5MC1 ATP6V1A ATP6V1B1 ATP8B3 ATP9A AUTS2 AVPI1 B3GALT5 B3GNT7 B4GALNT3 B9D1 BACH1 BAG2 BAG4 BAIAP2 BARHL2 BATF2 BBS5 BBX BCAR3 BCKDHB BCL11A BCL11B BCL3 BCL6 BCL9 BCO1 BCR BEND3 BEND5 BHLHA15 BICC1 BIRC6 BMP7 BMPR2 BNIPL BOC BRSK1 BTF3 C1QTNF12 C2CD4A C2CD4B CABLES1 CACNA1C CACNA1E CACNA2D2 CACNG5 CADM1 CALN1 CAMK2A CAMK2D CAMK4 CAPN11 CAPZA1 CASP3 CAT CAV3 CBLC CBR1 CBX5 CCDC102A CCDC134 CCDC33 CCDC43 CCDC57 CCDC63 CCK CCM2 CCN1 CCN6 CCNB1 CCR7 CD164 CD19 CD276 CD28 CD302 CD7 CD74 CDC25B CDC34 CDC42EP1 CDC42EP3 CDC42SE1 CDC50B CDCA2 CDCA4 CDH1 CDH11 CDH2 CDH22 CDK17 CDK8 CDKL1 CDKN2AIP CDR2 CDS1 CDS2 CELSR1 CELSR2 CENPA CENPF CENPH CENPM CEP120 CEP43 CERK CFAP263 CFAP45 CFDP1 CGNL1 CHCHD3 CHD1 CHRNA9 CHST11 CIAPIN1 CISD3 CIT CKAP2L CKAP5 CLASP2 CLEC12B CLEC2D CLIC5 CLSTN2 CNKSR3 CNOT1 CNTD1 COL14A1 COL1A1 COL1A2 COL7A1 COQ8A COX6B2 CPA1 CPA5 CPEB2 CPM CPNE5 CREB3 CRIM1 CRIPTO CROT CRTAC1 CRYM CSNK1G2 CSNK2A2 CSPG5 CTNNA1 CTNNAL1 CTNNBIP1 CTTNBP2 CTTNBP2NL CUX2 CXADR CYCS CYFIP2 CYP11A1 CYP1B1 CYP24A1 CYP26A1 DAAM1 DAGLB DAND5 DCAF15 DCLK1 DCTD DDAH1 DDC DDHD2 DDIT4L DDR2 DDX25 DENND2A DENND3 DEPTOR DGAT1 DGCR2 DGKE DGKG DHCR7 DHX9 DIRAS2 DIXDC1 DLGAP1 DLGAP3 DLGAP4 DLK1 DLL3 DLX1 DLX2 DMAP1 DNAJC10 DNAJC22 DNAJC28 DNAJC5 DNASE1 DNER DNM1 DNMT3B DNTTIP2 DOCK5 DOK3 DOK4 DONSON DPEP1 DPY19L3 DPYSL4 DSE DSN1 DSP DTYMK DUSP15 DUSP9 DVL3 DYRK1B DYRK4 DZIP1 E2F2 EBF2 EBF3 ECH1 ECHDC2 ECI1 EDEM2 EDN2 EEF1D EEF1E1 EFHD1 EFNB2 EGFR EGR2 EID3 EIF2S2 EIF3K EIF4E3 ELAVL2 ELAVL3 ELK3 ELMO2 ELN ELOF1 EMB EMID1 EMILIN2 EML1 EMP1 ENAH ENC1 ENPEP ENPP3 ENTREP1 EPHA4 EPHB1 EPN2 EPS8 ERMAP ESM1 ESRRB ETV1 ETV4 EVL EXOC7 EXT2 EXTL1 EXTL2 EXTL3 EZR F2R F2RL2 F3 FAM107B FAM110B FAM114A1 FAM167A FAM171A2 FAM199X FAM3B FAM3C FASN FBLIM1 FBN2 FCHO2 FEM1B FERMT3 FGA FGB FGF10 FGF12 FGFR1 FGFR3 FGG FHDC1 FHL2 FIGNL1 FKBP4 FKBPL FLI1 FLNC FLT3 FNBP1 FNDC3B FOXB1 FOXD1 FOXJ1 FOXK2 FOXM1 FRS3 FST FXYD1 FZD7 G6PC1 GAB1 GABBR1 GABPB2 GADD45G GADD45GIP1 GALK1 GALNT3 GALNT6 GALNT7 GAP43 GAS1 GASK1A GATM GBE1 GDAP1 GDPD5 GET3 GFRA1 GGA2 GIT1 GIT2 GJA4 GJC1 GLCCI1 GLI2 GLI3 GLIS3 GLO1 GLS2 GLTP GLUL GNAI3 GNAZ GNE GNG3 GOLM1 GPC1 GPD1L GPN3 GPR132 GPR18 GPR183 GPR68 GPRASP2 GPRC5B GPX7 GRAMD1B GRAP2 GRB10 GRB14 GRHL1 GRHL2 GRIA1 GRIK3 GRIK4 GRIP2 GRK6 GRM4 GSG1 GSS GSTK1 GSTO2 GTF2E1 GUCY1A1 GUCY1B1 GYPC H2AX H3-3A HAAO HAMP HAND1 HAP1 HAT1 HAUS4 HCK HDAC7 HELZ HES1 HHEX HIC2 HLX HMBS HMCN1 HMGA1 HMGA2 HNRNPA1 HOGA1 HOPX HOXA4 HOXC4 HP HP1BP3 HPCAL4 HS2ST1 HSD17B4 HSF4 HSH2D HSPA12A HSPA4L HSPA8 HSPD1 HSPE1 HSPH1 ID4 IER5L IFT80 IGDCC3 IGDCC4 IGF2BP1 IGFBP1 IGFBP5 IGFBPL1 IGSF21 IGSF3 IGSF9 IHO1 IKZF3 IL17RD IL27RA IL33R IL6ST INSM1 INTU IPCEF1 IPO4 IPO9 IQGAP2 IRF2 IRF8 IRX1 IRX5 ISG15 ITGA10 ITGA2B ITGA6 ITGA9 ITGAV ITGB4 ITGB5 ITGB6 ITPKB ITPR2 JARID2 JPH1 JPH4 JUN JUNB KANK1 KCNAB2 KCNB1 KCNF1 KCNH1 KCNH2 KCNK3 KCNQ3 KCTD10 KCTD15 KCTD4 KCTD7 KDR KIF1A KIF1B KIF21A KIF22 KIF26A KIF27 KIF2C KIF5C KIF9 KIFC2 KIRREL3 KLF1 KLF16 KLF2 KLF5 KLF6 KLF9 KLHL2 KMT5C KREMEN1 KRT17 KRT20 KSR2 KYNU LACTB2 LAMA1 LANCL1 LAPTM4A LARP6 LAX1 LBR LCA5L LCAT LDLR LDLRAD3 LEAP2 LEF1 LEFTY1 LEFTY2 LGALS4 LGI1 LHFPL2 LHPP LHX6 LIMCH1 LIPE LIPG LMO4 LMTK1 LOX LPAR1 LPIN1 LPL LRIG3 LRP8 LRRC10B LRRC17 LRRC2 LRRC24 LRRC46 LRRC49 LRRC58 LRRC8D LSR LTBP1 LTV1 LYST LYVE1 MAB21L1 MAB21L2 MACROH2A1 MACROH2A2 MADD MALL MANBA MANSC1 MAP3K10 MAP3K9 MAPK11 MAPK12 MAPK13 MAPK8IP2 MAPK9 MARS2 MAZ MCF2L MCM2 MCOLN3 MDFI MECOM MED13L MEIS1 MEIS2 MESP1 MEST MET METAP2 METTL13 MEX3B MFAP2 MFAP3L MFAP4 MFNG MGAT4A MGAT5B MIA2 MICALL2 MIGA1 MINK1 MKNK2 MKRN1 MLC1 MLLT11 MLLT6 MMAA MMEL1 MMP15 MMP2 MMRN1 MNS1 MOB3A MORN4 MPPED2 MRC2 MRO MRPL42 MRPL51 MRPS24 MRRF MSI2 MSRB3 MTA3 MTCH1 MTHFD1 MTHFD2 MTOR MUC13 MUTYH MVP MXD1 MXRA7 MYB MYCN MYH10 MYH7B MYL1 MYL11 MYL12A MYL2 MYLK3 MYO16 MYO1G NAALADL1 NADSYN1 NALF1 NAV2 NAV3 NCAM1 NCAPD2 NCOA3 NDFIP2 NDUFA8 NDUFAF3 NDUFV3 NEBL NEDD4L NEMP2 NEURL3 NFATC2IP NFIX NFKB1 NHSL1 NHSL2 NIPAL1 NLRC4 NLRX1 NME2 NMNAT1 NMNAT2 NMNAT3 NNAT NOB1 NOL11 NOL9 NOP2 NOSTRIN NPAS2 NQO1 NR1H3 NR1I2 NR1I3 NRAP NRG1 NRN1L NRP2 NRXN1 NTSR2 NUDT3 NUP107 NUPR1 NXN OGFOD1 OLFM1 OSBPL6 OSBPL8 OTUD3 OTX1 OTX2 P2RY2 P2RY6 P3H1 PACSIN3 PADI2 PAIP2B PALM2AKAP2 PANX2 PAPLN PAQR4 PARD3 PARD6A PAXIP1 PBK PBX1 PBX3 PCDH1 PCDH18 PCGF2 PCK1 PCNX2 PCSK6 PDE10A PDIA5 PDLIM3 PDSS2 PDXK PDZK1 PDZRN3 PEBP1 PEX11A PFKFB4 PFKM PGAM2 PGBD5 PHACTR1 PHACTR3 PHETA1 PHF13 PHLDA1 PIK3AP1 PIK3CD PIM1 PIP4K2B PITPNM3 PITRM1 PKDCC PLA2G4D PLA2G4E PLA2G5 PLA2G6 PLCB4 PLCD1 PLCG2 PLD4 PLEKHA7 PLEKHN1 PLEKHO1 PLK4 PLS1 PLSCR1 PMF1 PNMA8A POLI POLR2M POLR3B POLR3E POU3F2 POU5F1 PPA2 PPARA PPARGC1B PPFIBP2 PPIE PPIL1 PPP1CC PPP1R3B PPP1R3G PPP2R2B PPP2R5B PPP2R5C PPP4R4 PPP6R1 PRDM16 PREX2 PRG2 PRG3 PRICKLE1 PRIM2 PRIMA1 PRKAR1A PRKAR2A PRKCE PRKCH PRKCZ PROCR PROK2 PROM1 PROX1 PRR15 PRR19 PRR7 PRRT2 PRSS50 PRSS54 PRTG PSEN2 PSME3 PSMG3 PSRC1 PTCH2 PTK7 PTN PTPRH PTPRS PTPRZ1 PYCR2 QRICH1 QTRT1 R3HDML RAB11FIP4 RAB12 RAB19 RAB36 RAB3A RAB40B RAB6B RAB8B RAD23A RAD51AP1 RAD9B RAE1 RAP1GAP RAP1GDS1 RAPGEF2 RASEF RASGEF1B RASGRF1 RASGRP1 RBBP7 RBFOX1 RBFOX2 RBM38 RBM47 RBP1 RBP7 RBPJ RBPMS RCAN2 RCBTB2 RD3 REC8 RETSAT RFC5 RFTN2 RGL3 RGS16 RGS7BP RHOBTB1 RHOH RIMBP2 RIMS4 RLBP1 RNASEH2A RNASEL RNF112 RNF126 RNF145 RNF157 RNF181 RNF182 RNF216 ROR2 RORA RPL18A RPL3 RPL31 RPL8 RPLP0 RPP25 RPP40 RPS19 RPS5 RRBP1 RRN3 RSPH14 RTN1 RUNDC3A RUNX1 RYR2 S1PR5 SALL1 SALL3 SALL4 SAMD5 SASS6 SATB1 SAXO4 SCAMP5 SCARA5 SCP2 SCRG1 SCRN1 SCUBE2 SDHB SEC23A SEC24D SEC61G SEL1L3 SELENON SEMA5B SEMA7A SERINC5 SERP2 SERPINA10 SERPINA6 SERPINE2 SERPINH1 SET SETBP1 SETD4 SETD7 SEZ6L SF3B5 SFRP1 SFRP2 SFT2D1 SFXN1 SFXN3 SGK1 SGK2 SGPP2 SGSM1 SH2D5 SH3PXD2A SH3RF1 SHANK3 SHISA4 SHISAL2A SHLD2 SHMT2 SHROOM1 SHROOM3 SIRPA SIRT6 SIX3 SKOR1 SLAIN1 SLC10A5 SLC13A3 SLC14A1 SLC15A1 SLC16A14 SLC16A3 SLC1A3 SLC20A2 SLC22A7 SLC25A10 SLC25A13 SLC25A25 SLC25A29 SLC25A33 SLC25A34 SLC25A39 SLC26A6 SLC27A5 SLC28A3 SLC2A1 SLC2A3 SLC2A5 SLC2A7 SLC2A9 SLC30A3 SLC35F2 SLC37A2 SLC38A2 SLC38A4 SLC38A7 SLC39A4 SLC3A1 SLC43A3 SLC44A3 SLC4A1 SLC4A2 SLC6A7 SLC7A2 SLC7A5 SLC8A1 SLC8A2 SLIT1 SMAD4 SMAD6 SMAGP SMARCC1 SMC4 SMPD3 SNAP91 SNCAIP SNRK SNRPF SNX9 SOD3 SORBS1 SORBS2 SOX11 SOX21 SP2 SPATA13 SPN SPOCK1 SPOP SPRED3 SPRYD4 SPTY2D1 SRGAP3 SSPN SSR3 SSRP1 SST ST3GAL5 ST6GALNAC3 ST8SIA1 ST8SIA5 STAT2 STMN1 STN1 STOX2 STRAP STRN STX11 STX16 STXBP1 SUB1 SULF1 SULF2 SUMF1 SUSD4 SYCE2 SYNPO SYNPO2 SYT12 SYT2 SYT6 SYT8 SYTL3 TACC2 TBC1D9 TBPL1 TBXAS1 TCEAL1 TCF4 TCF7L1 TCHP TCIRG1 TCOF1 TEAD4 TECPR1 TENT5C TEX9 TFAP2C TFB2M TFEB TFRC TGFBI TGIF1 TGIF2 TGOLN2 THBS1 TIAM1 TIMELESS TJP1 TJP2 TLN1 TMBIM6 TMEFF1 TMEM100 TMEM108 TMEM109 TMEM130 TMEM150A TMEM150B TMEM150C TMEM151B TMEM154 TMEM190 TMEM201 TMEM231 TMEM278 TMEM37 TMEM45B TMEM53 TMEM54 TMEM82 TMEM86B TMIE TMPRSS2 TMSB4X TNFAIP8 TNFRSF10B TNFRSF13C TNIK TNK2 TNNI2 TOMM40L TONSL TPD52 TPM2 TPPP3 TPST1 TRERF1 TRIM2 TRIM28 TRIM59 TRIM8 TRIM9 TRPC1 TSC22D2 TSPAN5 TSPAN7 TSPAN9 TSPOAP1 TSSK4 TSTD2 TTC21B TTC27 TTL TUBA1C TUBE1 TWIST1 UACA UBE2Z UBIAD1 UBR7 UBTF UBXN10 UBXN11 UCHL1 UGDH UGGT2 UHRF1 UNC5CL UNC79 UNC93B1 UROS USH1C USP44 USP49 VAMP8 VANGL1 VAPA VEZT VILL VPS13A VPS45 VSIG10 WASF1 WBP2 WFDC2 WNK2 WNT11 WNT3 WNT7B WNT9A WRAP53 WWC1 WWC2 WWTR1 XKR6 XKR7 XKR9 XPNPEP2 XTBD1 YWHAH ZBTB34 ZBTB45 ZCCHC24 ZDHHC1 ZEB2 ZFHX2 ZFP42 ZFP64 ZFYVE26 ZG16 ZIC2 ZIC5 ZMAT4 ZMYND10 ZRANB3 ZSWIM6

Column: 41598_2018_35587_MOESM4_ESM.xlsx-UMR_E16_5-Gene_Symbol
Caption: in mouse inner ear development, and hearing impairment or deafness (Fig. 2c,d; Supplementary Table **S3**)  Supplementary Table S3
Genes (2014): AAAS AACS AARD ABAT ABCB10 ABCC8 ABCC9 ABCD2 ABCE1 ABCG4 ACAT2 ACE ACKR1 ACOT1 ACOT4 ACOT7 ACOXL ACP4 ACP5 ACP6 ACR ACSS2 ACTL6A ACTL6B ACTR10 ACTR5 ACVR2A ADAM11 ADAMTS18 ADAMTS4 ADAMTS7 ADAP1 ADARB1 ADAT1 ADCK5 ADCYAP1R1 ADD2 ADGRA1 ADGRB1 ADGRL3 ADIPOR1 ADORA2A ADRA2B AEN AGBL2 AGPAT1 AGT AIF1 AIF1L AIFM3 AJAP1 AK2 AKAP12 AKAP13 AKAP3 AKR1A1 ALAS2 ALDH1A2 ALDH1B1 ALDH1L1 ALDH3A1 ALDH3B1 ALDH3B2 ALDH7A1 ALDH8A1 ALG8 ALKBH2 ALMS1 ALPL ALS2CL ALX1 AMD1 AMHR2 AMMECR1L AMOTL2 ANAPC4 ANK1 ANK2 ANKLE2 ANKMY1 ANKRD33B ANKRD45 ANKRD49 ANKRD53 ANO4 ANP32B ANP32E ANTXR1 AP1M1 AP1S1 AP1S3 APLP1 APOF AQP3 AQP9 AQR AREG ARF1 ARF6 ARG2 ARHGAP11A ARHGAP19 ARHGAP24 ARHGAP28 ARHGAP33 ARHGDIG ARHGEF19 ARHGEF40 ARID2 ARID5B ARK2C ARL15 ARL2BP ARL3 ARL8A ARMC6 ARMC7 ARMCX2 ARMCX3 ARMCX4 ARMCX6 ARNT ARNT2 ARPP21 ARSA ART4 ART5 ARX ASCL1 ASF1B ASH2L ASPHD2 ASPM ATAD2 ATF1 ATG9A ATL1 ATP1B2 ATP23 ATP2B2 ATP5MC1 ATP6V0D1 ATP6V0E2 ATP6V1B1 ATP6V1F ATP8B3 ATP9A ATPSCKMT ATXN1 ATXN2L AURKB AUTS2 AZIN1 B3GAT1 B4GALNT2 B9D1 BARD1 BARHL1 BARHL2 BARX2 BASP1 BATF3 BAX BCAS2 BCL11A BCL11B BCL2L12 BCL2L13 BCL6 BCL9 BEAN1 BEGAIN BHLHE22 BLOC1S1 BLVRB BMP7 BMPR2 BNIP1 BRAF BRD3 BRSK1 BRSK2 BSCL2 BST1 BTBD16 BTBD3 C1QL1 C1QL4 C1QTNF12 C7 CA1 CA2 CA3 CA4 CABP1 CABP7 CACNA1A CACNA1C CACNA1G CACNB1 CACNB3 CACNG4 CACNG5 CACNG7 CADM1 CADM2 CADM3 CALCOCO2 CALN1 CALY CAMK2B CAMK2N2 CANX CAP2 CAPZA1 CASKIN1 CASP3 CATSPER3 CBFB CBR1 CBX1 CBX5 CBX6 CCDC106 CCDC120 CCDC136 CCDC15 CCDC154 CCDC160 CCDC28A CCDC34 CCDC43 CCDC77 CCDC8 CCDC85A CCDC85C CCDC88A CCHCR1 CCL17 CCL22 CCL24 CCNA1 CCNA2 CCNB1 CCNC CCND1 CCNE1 CCNE2 CCR7 CCT2 CCT3 CD247 CD300LF CD34 CD38 CD40 CD44 CD46 CD53 CDC14B CDC25B CDC42EP4 CDC6 CDCA4 CDCA7 CDCA7L CDCA8 CDCP1 CDH13 CDH2 CDH22 CDH3 CDH7 CDK14 CDK18 CDK2 CDK20 CDK5R2 CDKN1B CDKN2A CDKN2AIP CDKN2B CDON CDS1 CDX1 CDX2 CELA3B CELF3 CELF4 CELF5 CENPA CENPF CENPH CENPI CENPK CENPM CENPN CENPP CENPU CEP164 CEP250 CEP41 CEP55 CEP72 CEP76 CEP97 CERCAM CERKL CFAP36 CFAP45 CFAP52 CFI CGN CH25H CHAC2 CHAF1A CHAF1B CHD3 CHD5 CHEK2 CHIC2 CHL1 CHPF CHRD CHRNA4 CHRNB2 CHST12 CHSY1 CHTF8 CIAO2A CIAPIN1 CIMAP1B CINP CKLF CLCF1 CLCN2 CLCN6 CLDN3 CLDN4 CLDN6 CLDND2 CLIC4 CLINT1 CLIP3 CLIP4 CLMN CLP1 CLPP CLSPN CLSTN1 CLTC CLU CMTM1 CNIH1 CNIH2 CNMD CNNM1 CNP CNPY1 CNTD1 CNTFR CNTNAP2 COBL COL12A1 COL14A1 COL18A1 COL1A1 COL1A2 COL26A1 COL2A1 COL5A1 COL6A2 COL7A1 COL9A3 COMP COPE CORIN CORO2A COX16 COX6A1 COX6B2 COX8A COX8C CPA5 CPNE5 CPT1B CPT1C CPXM1 CRABP1 CRABP2 CRAT CREB3L3 CREB5 CRHR1 CRIPTO CRLF1 CRMP1 CRTAC1 CSNK1E CSRNP3 CTNNA2 CTNNA3 CTNNBIP1 CTNNBL1 CTNND2 CTSS CTTN CXCL16 CXCR1 CXCR2 CXCR4 CXXC4 CYP17A1 CYRIA DAGLA DAPK2 DARS2 DCAF4 DCAKD DCHS1 DCTD DCUN1D4 DDC DDX17 DDX25 DDX39B DDX43 DEK DENND10 DENND2A DENND2C DGAT1 DGAT2 DHCR24 DHDH DHH DHRS13 DHX37 DHX40 DHX58 DIO3 DIRAS1 DIS3L DISP3 DKC1 DKKL1 DLG4 DLGAP2 DLGAP3 DLK1 DLL3 DLX1 DLX6 DMC1 DMRT1 DMRT3 DMRTA1 DMRTC2 DNAAF19 DNAJB13 DNAJB14 DNAJB4 DNAJB5 DNAJC19 DNAJC2 DNAJC6 DNAJC7 DNAJC9 DNALI1 DND1 DOC2B DOT1L DPEP3 DPP10 DPP4 DPP6 DPY19L2 DPYSL4 DPYSL5 DRC2 DRC3 DRC8 DSCAML1 DSE DUSP1 DUSP12 DUSP15 DUSP2 DUSP23 DUSP3 DYNC1I1 DYNC1LI1 DYNC2LI1 DYNLL1 DYRK2 DYRK3 DYRK4 DZIP3 E2F3 EBF3 EBF4 ECD ECE2 ECHDC1 ECHDC3 EDIL3 EEF1A2 EFHD1 EFNA1 EFNB3 EFR3B EFS EFTUD2 EGF EGFL7 EGR1 EGR4 EID3 EIF2A EIF2AK1 EIF3D EIF3K EIF4EBP1 EIF4G2 ELAVL2 ELAVL3 ELFN2 ELMO2 ELOF1 ELOVL2 ELOVL3 EMB EML1 EMX2 EN1 EN2 ENG ENHO ENO2 ENPP2 ENTREP2 EPCAM EPDR1 EPHA2 EPHA4 EPHA7 EPHA8 EPHB1 EPHB2 EPHX1 EPHX4 EPN2 EPOR ERMAP ERN1 ESAM ESPL1 ESPN ESRP1 ETF1 EVC EVI5L EXOSC2 EXOSC9 EZH2 F11R F13B F2 FAAH FAIM2 FAM110A FAM131A FAM131C FAM135B FAM167A FAM169A FAM181A FAM181B FAM43A FAM89A FANCD2 FANCG FAT1 FBL FBLN2 FBLN7 FBXL16 FBXL2 FBXO15 FBXO2 FBXO24 FBXO39 FBXO41 FBXO43 FBXO44 FBXO46 FBXO7 FCGR2B FCHO2 FDPS FEM1B FEZF1 FEZF2 FGA FGB FGD3 FGF12 FGF3 FGF4 FGF5 FGFR1 FGG FHL3 FIBCD1 FIGNL1 FKBPL FLACC1 FLI1 FLRT2 FLYWCH1 FN1 FNIP2 FOXA1 FOXA2 FOXB1 FOXC2 FOXG1 FOXH1 FOXP2 FRAT1 FRMD5 FRRS1 FRY FXYD6 FZD6 FZD7 FZD9 FZR1 G2E3 G3BP2 GABBR1 GABRB3 GAD1 GADD45A GADD45G GALNT3 GALNT6 GALT GAP43 GARIN1B GARIN5A GARIN5B GAS1 GATA1 GATA2 GATA3 GATA4 GATA5 GATAD1 GBX2 GCG GCH1 GCLM GCNT1 GDA GDF10 GDF11 GDI1 GFI1 GFI1B GGN GGNBP2 GGT7 GINS1 GIT2 GJA1 GJC1 GJC2 GLB1L GLI2 GLI3 GLO1 GLRX2 GLT1D1 GLT6D1 GMPS GNAI1 GNB1 GNB5 GNG7 GOLM2 GPC2 GPC6 GPR132 GPR137C GPR146 GPR153 GPR162 GPR37L1 GPRIN1 GRB14 GREB1L GREM1 GRHL1 GRID1 GRIK3 GRIK4 GRIK5 GRIN1 GRIN2D GRIP2 GRM2 GRM4 GRM7 GRM8 GSR GSS GSX1 GTSE1 GULP1 H1-1 H1-2 H1-3 H1-4 H1-5 H2AB1 H2AC11 H2AC13 H2AC15 H2AC20 H2AC21 H2AC4 H2AC6 H2AC7 H2AC8 H2AJ H2AX H2BC11 H2BC12 H2BC13 H2BC14 H2BC15 H2BC3 H2BC9 H3-3A H3C1 H3C10 H3C11 H3C2 H3C3 H3C4 H3C6 H3C7 H3C8 H4C1 H4C11 H4C12 H4C16 H4C2 H4C3 H4C4 H4C6 H4C9 HACL2 HAGHL HAND1 HAND2 HAPLN2 HAPLN4 HARBI1 HARS1 HAT1 HAUS4 HBEGF HCFC2 HCN3 HDAC1 HELLS HELQ HEMGN HEPACAM HES1 HES5 HEYL HGD HHEX HHIPL1 HILPDA HIRIP3 HKDC1 HLX HMBS HMGA2 HMGXB4 HMOX2 HNF1B HNRNPA1 HNRNPD HOMER3 HOMEZ HOOK2 HORMAD1 HOXA10 HOXA11 HOXA3 HOXA4 HOXA5 HOXA6 HOXA7 HOXA9 HOXB2 HOXB3 HOXB4 HOXB5 HOXB6 HOXB7 HOXB8 HOXB9 HOXC10 HOXC6 HOXC8 HOXC9 HOXD10 HOXD11 HOXD3 HOXD4 HOXD8 HOXD9 HPCA HPCAL4 HPSE HRC HS3ST4 HSD17B10 HSD17B14 HSF4 HSP90AB1 HSPA14 HSPA1L HSPA2 HSPB1 HSPB9 HSPD1 HTR1B HUNK HYDIN HYLS1 HYOU1 ICA1L ID4 IER2 IER3IP1 IFNGR1 IFT27 IFT81 IGDCC3 IGF2 IGF2BP1 IGF2BP3 IGFBP2 IGFBP7 IGFBPL1 IGLON5 IGSF11 IGSF21 IGSF9B IHO1 IKZF1 IL12RB2 IL15RA IL17RD IL2RA ILDR2 IMPDH1 INA INCENP INHA INPP5F INSIG1 INSL3 INSM1 INTS10 INTS6L IQCE IQGAP1 IQSEC3 IRF5 IRF8 IRX4 IRX5 ISCA1 ISG20L2 ISLR ITGA4 ITGA6 ITGAL ITLN1 IZUMO2 JAK1 JAML JAZF1 JOSD2 JPH3 JPH4 JUN KARS1 KATNAL2 KCNAB2 KCNC3 KCND1 KCND2 KCNH3 KCNIP1 KCNJ11 KCNJ13 KCNJ3 KCNJ4 KCNJ6 KCNK1 KCNK10 KCNK12 KCNK3 KCNMB4 KCNN4 KCNQ2 KCNRG KCNV1 KCTD1 KCTD14 KCTD15 KCTD7 KDM5C KDM6A KHDRBS2 KIF15 KIF18B KIF23 KIF27 KIF5C KIRREL1 KIZ KLC2 KLF15 KLF16 KLHDC2 KLHDC3 KLHL1 KLHL12 KLHL15 KLHL23 KLHL28 KLHL29 KNDC1 KNG1 KNL1 KNTC1 KPNA3 KRT14 KRT19 KRT7 L3MBTL4 LAMA5 LAMC3 LANCL3 LAPTM5 LARP1B LARP7 LARS1 LCA5L LCAT LEAP2 LEF1 LEFTY1 LEFTY2 LGALS3 LGI1 LGR5 LGR6 LHB LHPP LHX1 LHX2 LHX5 LHX6 LIFR LIMD2 LIN28B LIPE LMBR1 LMBR1L LMNB1 LMO2 LMX1B LONRF3 LPCAT1 LPCAT4 LPL LRATD2 LRFN3 LRIG3 LRP12 LRP8 LRR1 LRRC10B LRRC2 LRRC26 LRRC34 LRRC41 LRRC46 LRRC49 LRRC4B LRRC57 LRRCC1 LRRN1 LRRN3 LRWD1 LSAMP LSM12 LSM2 LST1 LTA LTB LUC7L3 LY6H LY86 LYAR LYPD4 LYRM4 LYSMD2 MAB21L1 MAB21L2 MACROH2A1 MACROH2A2 MAD2L1 MAD2L2 MAFK MAGEE1 MAGEL2 MAGI2 MAN2B2 MAP2K2 MAP3K10 MAP3K8 MAP4K1 MAPK10 MAPK11 MAPK15 MAPK1IP1L MAPK4 MAPK8IP2 MAPT MARCKSL1 MARCO MBD4 MBLAC1 MBP MCAM MCC MCM4 MCM6 MCM7 MCPH1 MCRIP2 MDC1 MDGA1 MEA1 MED18 MED21 MEGF11 MEIG1 MEIS2 MEOX1 MESP1 MEST MET METAP2 METRN METTL13 MEX3A MEX3B MFAP4 MFAP5 MFNG MGAT4A MGST1 MGST3 MICALL2 MIEF1 MIER1 MIS18BP1 MKI67 MKRN3 MLC1 MLLT10 MLLT3 MMP2 MMP25 MMS22L MMUT MOGAT2 MORN1 MORN3 MOV10 MOV10L1 MPI MPP2 MPP3 MPPED1 MPZL2 MPZL3 MRE11 MREG MRFAP1 MROH7 MRPL1 MRPL15 MRPL18 MRPL22 MRPL44 MRPL45 MRPL51 MRPS18B MRPS27 MSI1 MSRB3 MSX1 MSX2 MTCH1 MTERF1 MTF1 MTF2 MTFR1 MUC1 MVK MXRA7 MYBPC2 MYCN MYL11 MYO10 MYO1E MYO7B MYT1L N4BP2L1 NACC1 NACC2 NAGS NAV2 NCAN NCAPD2 NCS1 NDP NDUFAF3 NDUFS6 NECAB1 NECTIN1 NECTIN2 NECTIN3 NEFL NEFM NES NET1 NEU2 NEUROD1 NEUROG2 NFASC NFATC2IP NFATC4 NFE2 NFIB NFKBIE NFKBIL1 NFYB NGEF NGFR NHLH2 NHLRC4 NIFK NINL NIP7 NIPSNAP2 NIT1 NKD1 NKX2-5 NKX6-2 NLE1 NLRX1 NMB NME4 NME5 NMNAT3 NNAT NOL4 NOLC1 NOP16 NOP2 NOS1 NOTCH3 NOTCH4 NOVA2 NOXO1 NPDC1 NPHP1 NPM1 NPM3 NR2F1 NR2F2 NR5A1 NR5A2 NR6A1 NRARP NRG1 NRG3 NRGN NRIP3 NRN1 NRN1L NRSN2 NRXN2 NSL1 NSUN4 NSUN7 NT5C NTN1 NTNG2 NTRK3 NUCKS1 NUDT14 NUDT18 NUDT3 NUDT4 NUFIP2 NUP107 NUP160 NUP35 NUP43 NUP98 NUS1 NVL NXPH4 NYNRIN OBSL1 OCIAD2 OCLN ODAD3 ODF2 OLFM2 ONECUT1 ONECUT2 ORAI1 ORC5 ORMDL1 OSBP2 OSBPL6 OSBPL7 OSR1 OSR2 OSTC OTP OTUB1 OTUB2 OTUD4 OTX1 OTX2 P2RX2 PA2G4 PACSIN1 PAFAH1B3 PAOX PAPOLB PAPOLG PARD6A PARVG PAWR PAX2 PAX3 PAX5 PAX6 PAX7 PAX8 PAXIP1 PBX1 PBX4 PCBP4 PCCA PCDH10 PCDH20 PCDH8 PCDH9 PCDHAC2 PCDHGA11 PCDHGA6 PCDHGA7 PCDHGB2 PCDHGB6 PCDHGB7 PCDHGC3 PCDHGC4 PCNX2 PCOLCE2 PCSK1N PDAP1 PDE10A PDE1B PDIA2 PDIA4 PDP1 PDPN PDRG1 PDXK PDZRN3 PEBP1 PECAM1 PEMT PER3 PEX7 PFAS PFDN2 PFKM PGR PHACTR3 PHB1 PHETA1 PHLDA1 PHOSPHO2 PIAS1 PIAS2 PIAS4 PIF1 PIGQ PIM2 PIN1 PIP4P2 PITPNM1 PITX2 PJA1 PKDCC PKHD1L1 PKLR PKMYT1 PKNOX2 PLA2G6 PLCD1 PLCG2 PLCH2 PLCXD2 PLEK2 PLEKHA1 PLEKHN1 PLEKHO1 PLK1 PLLP PLPP4 PLS1 PLXNA3 PMF1 PMS1 PNMA1 PNPO PODXL POFUT2 POLD1 POLE2 POLH POLR2F POLR3G POMC POMT2 POP4 POP7 POU2F2 POU3F1 POU3F2 POU3F3 POU3F4 POU4F1 POU5F1 PPIE PPM1E PPM1G PPM1H PPM1J PPP1R11 PPP1R13L PPP1R14A PPP1R1A PPP1R1B PPP1R26 PPP1R35 PPP2CA PPP2R2C PPWD1 PQBP1 PRAF2 PRC1 PRCC PRDM14 PRDM16 PRDM8 PRELID3A PRICKLE1 PRKACA PRKAR1B PRKCI PRKCQ PRKCZ PRMT1 PRMT3 PRMT8 PROC PROCA1 PROK2 PROX1 PRPF31 PRPH PRPS1L1 PRR15L PRR18 PRR19 PRR22 PRRC2C PRRX2 PRSS16 PRSS21 PRSS50 PRTG PRX PSMA2 PSMB2 PSMB7 PSMC3IP PSME4 PSMG3 PSMG4 PSPN PTEN PTGES3 PTGFRN PTPN13 PTPN4 PTPN7 PTPRN PTPRS PTPRZ1 PTRH1 PUS1 PYCR2 PYGO1 QPCT QRICH1 QRICH2 QSOX2 RAB12 RAB26 RAB2B RAB37 RAB8B RABGEF1 RAD17 RAD51 RAD51AP1 RAD51C RADIL RALGDS RALY RAN RANBP9 RANGRF RAP1GAP RARB RASD1 RASEF RASGEF1A RASGRP4 RASL12 RBFOX1 RBFOX2 RBFOX3 RBM25 RBM27 RBM38 RBM47 RBM8A RBMS1 RBMXL1 RBP4 RBPMS RBPMS2 RCC1 RCOR2 RELN RFC4 RFX2 RGMA RGS16 RGS20 RGS22 RHBDL1 RHCG RHEBL1 RHOA RHOBTB3 RHOF RHOU RHPN1 RIBC1 RIC3 RICTOR RIMBP2 RIMKLB RIPK3 RIT1 RMND1 RNASEH2A RNF11 RNF112 RNF125 RNF126 RNF208 RNFT2 RO60 ROBO1 ROBO3 ROR2 RPA2 RPF2 RPL10A RPL22 RPL27A RPL28 RPL3 RPL39 RPL41 RPLP1 RPP25 RPP30 RPRML RPS11 RPS18 RPS19 RPS3 RPS9 RPSA RPUSD1 RPUSD2 RRM1 RSPH6A RSPH9 RSPO1 RSPO3 RTL6 RTN1 RTN4RL2 RUNX1 RUNX1T1 RUNX2 RUVBL2 RYBP SAAL1 SACK1E SAFB SALL1 SALL2 SALL4 SAMD14 SAP30 SATB1 SBK1 SCAMP5 SCAND1 SCG3 SCGN SCN2B SCN4B SCN5A SCN8A SCNN1A SCRN1 SCUBE1 SDK2 SELENBP1 SEMA4B SEMA4G SEMA5B SERBP1 SERF2 SERTAD2 SERTAD3 SERTAD4 SESN2 SESTD1 SETBP1 SEZ6 SEZ6L SF3B4 SFMBT2 SGCA SGMS2 SGO2 SGPP2 SGSM1 SGTA SH2B2 SH2D3C SHANK1 SHANK2 SHBG SHC3 SHISA2 SHISA9 SHROOM3 SIAH2 SIGMAR1 SIM2 SIT1 SIVA1 SIX2 SIX3 SKAP2 SKI SKIL SLC10A5 SLC12A2 SLC12A5 SLC13A5 SLC16A5 SLC17A7 SLC22A15 SLC22A17 SLC22A7 SLC25A21 SLC25A30 SLC25A35 SLC25A38 SLC25A4 SLC25A42 SLC26A4 SLC27A5 SLC28A3 SLC29A2 SLC29A4 SLC2A1 SLC2A3 SLC30A3 SLC35E3 SLC35E4 SLC38A5 SLC39A4 SLC39A6 SLC43A1 SLC43A3 SLC47A1 SLC4A3 SLC5A3 SLC6A11 SLC6A9 SLC75A1 SLC7A14 SLC7A3 SLC8A1 SLC8A2 SLC9A5 SLIT1 SLITRK1 SLITRK2 SLPI SMAD9 SMAGP SMARCA2 SMARCC1 SMARCE1 SMC2 SMC4 SMTNL2 SMYD5 SNAI2 SNCA SNCB SNED1 SNIP1 SNPH SNRNP25 SNRNP70 SNRPD2 SNX22 SNX30 SOCS1 SOCS4 SOCS7 SOX1 SOX11 SOX12 SOX13 SOX17 SOX2 SOX21 SOX3 SOX6 SOX8 SP2 SP5 SP8 SPACA4 SPAG1 SPAG5 SPATA17 SPATA7 SPATA9 SPESP1 SPIB SPIRE1 SPIRE2 SPN SPRED3 SPRN SPRY2 SPSB4 SRPK2 SRRD SRRM3 SRSF2 SRSF3 SRSF9 SSC4D SST ST8SIA3 ST8SIA4 STAC2 STAR STARD3NL STAT4 STEAP1 STEAP2 STIL STING1 STK33 STK39 STMN2 STMN3 STOX1 STX2 SUFU SUGP2 SULF1 SULT4A1 SUN2 SUV39H2 SVBP SVEP1 SVIP SYCE2 SYNGR4 SYNJ2BP SYNPO SYT11 SYT13 SYT2 SYT3 SYT7 SYTL1 TAF12 TAF13 TAF1B TAF7 TAFA4 TAGLN2 TAL1 TBC1D10B TBC1D12 TBC1D2 TBC1D20 TBPL1 TBX15 TBX20 TBX4 TBX5 TBXT TCEA3 TCF19 TCF3 TCF7 TCFL5 TCHP TDRD1 TDRD5 TDRKH TEAD1 TEAD2 TEAD3 TEKT2 TENT5C TEX14 TFAM TFAP2C TFF2 TFRC TGFB2 TGIF1 TGIF2 THAP1 THBS3 THOC6 THOP1 THPO THSD7A TIMCC TIMELESS TIMM50 TIMP3 TLE1 TLK1 TLL1 TLX3 TM7SF3 TMCC1 TMEFF1 TMEFF2 TMEM101 TMEM119 TMEM120B TMEM132D TMEM145 TMEM150A TMEM151A TMEM151B TMEM163 TMEM178A TMEM179 TMEM190 TMEM231 TMEM25 TMEM270 TMEM38B TMEM40 TMEM60 TMEM63C TMEM97 TMIE TMOD2 TMOD3 TMPRSS2 TMPRSS4 TMTC2 TMX4 TNF TNFRSF12A TNFRSF13B TNFSF13B TOGARAM1 TOMM34 TONSL TOP1 TOPBP1 TOX TOX2 TPH1 TPM1 TPPP3 TPRN TPTE TPX2 TRAIP TRANK1 TRAPPC1 TRAPPC4 TREH TRH TRIB3 TRIM10 TRIM14 TRIM16 TRIM2 TRIM27 TRIM59 TRIM62 TRIM66 TRIM71 TROAP TRPM3 TSEN34 TSN TSPAN11 TSPAN12 TSPAN17 TSPAN3 TSPAN6 TSSK6 TSTD1 TTC16 TTC22 TTC24 TTC4 TTC9 TTLL5 TTLL6 TTLL7 TUB TUBA1C TUBB2A TUBB2B TUBB3 TUBB4A TUBD1 TULP1 TWIST1 TXNRD1 TYMP TYMS U2AF2 UBAC1 UBC UBE2C UBE2J1 UBE2L6 UBE2S UBE2Z UBR5 UBTD2 UBTF UBXN10 UBXN11 UBXN6 UGGT2 UHRF1 UMPS UNC5A UNC5C UNC93B1 UNG UQCR10 USH1C USP13 USP28 USP44 USP49 UTF1 UTP14A UTP15 UTS2R VANGL2 VARS2 VAT1L VAX1 VGF VPS45 VSIG8 VSTM2L VWA1 WBP11 WDR12 WDR26 WDR31 WDR55 WDR62 WFIKKN2 WNT11 WNT3 WNT6 WNT7B WNT8B WNT9A WT1 WTAP WWTR1 XK XKR6 XKR7 XPOT XRCC5 YARS1 YARS2 YBX2 YIF1B YPEL4 YWHAE YWHAG YWHAH YWHAQ ZAN ZBTB11 ZBTB3 ZBTB45 ZBTB7A ZC3H14 ZC3HAV1L ZC3HC1 ZCCHC14 ZCCHC3 ZCCHC8 ZDBF2 ZDHHC11 ZDHHC5 ZFHX2 ZFHX4 ZFP37 ZFP41 ZFP57 ZFR ZFYVE28 ZG16 ZIC1 ZIC2 ZIC3 ZIC4 ZIC5 ZKSCAN5 ZMAT2 ZMAT4 ZMYND10 ZNF205 ZNF35 ZNG1A ZP3 ZSCAN10 ZSCAN2
